Paper: PMC5996721
Gene lists read by software from the paper's tables and supplementary files (Rummagene). Names were converted to human gene symbols, whatever the organism studied; row order is not kept.

Column: main.nxml--Cancer
Caption: data was determined using RSeQC (version 2.6.4) with the transcript integrity number (TIN) score (**Table 1**)  RNA quality was measured using the transcript integrity number (TIN) scoreC0C1C2C3C4C5C6C7C8C9
Genes (7): C3 C6 C9 C2 C5 C7 C4A
